Paper: PMC5789090 (part 2 of 3)
Source: Rummagene, which extracts columns of genes from supplementary tables. Genes are given as human symbols even where the study used another organism, and not in the table's order.

Column: 41598_2018_20210_MOESM5_ESM.xlsx-Gene_Alterations-Unnamed_0
Caption: S5
Genes (626): USE1, PYGO2, UBE2Q2, TTC9C, NEDD9, PALD1, SERTAD3, TLR2, SIRT1, PFKFB3, SKI, HSPA5, MGST3, PLEKHO2, UGP2, EPHA1, CCRL2, CNOT9, KBTBD4, TFIP11, TRIM47, PELO, SLC39A7, VPS18, FHL3, SMIM11, COL1A2, MT1A, TMEM260, TNFAIP2, RBMX2, NUP98, ATG4B, HIF1A, DNAJB1, C4orf46, ERG, BTG2, EFEMP2, TMBIM1, THAP4, BLOC1S1, BIRC3, UBC, RBX1, NUCKS1, MRPL34, NXF1, GM2A, HSPBAP1, SEC14L1, ZFYVE16, ETNK1, DDX21, EGR1, UGCG, MRPS23, CHRND, TNFRSF12A, EIF2B3, ULK1, TARDBP, ATF3, NFYC, IFNA1, CREM, HMOX2, IER5, MLH3, FOXC1, SLC66A2, TUBB3, TNF, CSNK1D, DDX28, CPTP, PPP1CC, TUBB4B, BAMBI, BCL7B, HNRNPK, PSPC1, PRRC2A, MRPL24, PTEN, UQCC3, CREB1, UROD, NR4A2, RASA3, PSMD12, HSPA13, MLLT11, TUSC2, HK2, EXOSC3, DDX54, KLF10, PEX19, GADD45B, PHYKPL, IRF8, SMARCAD1, IKBKB, CDC25B, TRIM8, APH1B, STK38, ALG9, FBXO33, SNRPA, NDST2, PDE4B, FAHD1, ADAMTS4, ARPC4, TRAPPC5, PALLD, PPP1R15A, TOM1, ISG20L2, SEPTIN9, NKTR, MAPK14, F5, SLC3A2, RELB, SPRY2, NFIL3, CDV3, ELL2, MMP2, PCF11, CXCL16, NUP43, TRIB1, CTDSP2, ORC3, SOCS2, NAB1, MAPK1IP1L, CD55, HK1, UBE2S, RRAD, NCOA4, SSBP4, HSF1, MAP2K3, LMNA, UBE2J1, RNF113A, POLR2G, HSPH1, BMPR2, TRAPPC1, DST, MIEN1, STT3B, FAM3B, FAM222B, S100P, GNAT2, PTPMT1, ZNF347, PRDM4, NFE2L2, APOBEC3G, CASP3, ETF1, RIOX2, CXCL8, TAF7, HOXA7, NUDCD2, HNRNPA0, TBC1D15, LRRC1, PUS3, SLC37A1, TNFRSF6B, TST, EFNB1, ERRFI1, RAD17, BHLHE40, TIPE2, DBP, SCP2, ARL4C, ASXL1, CD44, JUND, HMGCR, DDX6, SLC25A33, PHLDA1, EID1, STRN4, SS18L2, ETS2, GADD45A, LUC7L3, TAP2, IL1B, ACTR5, UBL3, IDH1, SOCS3, CH25H, SNRNP25, PIM2, SGMS2, BTBD1, SKA2, WWP2, SEC61A2, SLCO4A1, SBNO2, IL6ST, NOMO1, TACC1, WDR6, CCL2, LITAF, TOB2, PABPN1, TMEM129, PTX3, IRF2BP2, SEH1L, USP12, GRHL1, DSE, VMP1, TSC22D4, ATXN2L, RPS20, ZYG11B, NALCN, CEBPG, TMEM161A, TEP1, EZR, TGIF1, APOM, C12orf76, CDKN2D, KAT5, TSC22D2, AFF4, ZNF445, CALML4, GEMIN7, NBR1, IER3, KLF2, MBTPS1, FGFR1, SQSTM1, CCN1, SRPK1, KLF4, BIRC2, SLC3A1, HIGD2A, CD83, APPBP2, PKP4, DNAJB2, IFI35, RGS1, ICAM1, AEBP2, ACSS2, CCL4L1, ARG2, BRD2, GRM4, CD40, CTU2, ZNF512, CHD6, GTF3C5, USP36, CRKL, SPA17, TMEM216, ARHGDIB, SLC38A2, HSPA8, COMMD3, KCTD10, DERL1, AFAP1L2, TNFRSF1A, AZIN1, SCIN, CIRBP, COL1A1, HSPA4, TMEM259, TXNIP, YWHAZ, PTPN1, SMIM12, SIK2, SCAMP1, EPHA2, CRELD2, VWA1, PLAGL1, CHCHD1, SAMD4A, ZFYVE26, TSLIG2, RHOB, SLC39A6, COL3A1, CEBPA, SEPTIN8, HERPUD1, MRPL44, RCAN1, CDAN1, HYLS1, HBP1, DNMT3A, SLC2A3, IRF9, IPO8, ZFAND5, NAPG, PODN, PRKD2, CDS2, ETV3, ZC3HC1, RIPK2, SELP, ANAPC13, MT2A, ENG, LOXL1, PAFAH1B3, JMJD1C, SAT1, NECTIN2, MYL12B, ZNF496, RPRD1A, GJA1, DYNC2LI1, DUSP5, RBM14, CMTM6, FOSL2, RDH10, FITM2, ACSL3, LPIN2, MTHFD1, CRTC1, DHX40, ARL4D, CERCAM, ARRDC3, SF3B4, MUC1, TNFRSF11B, AKIRIN2, PTP4A1, COPA, COL7A1, SF1, DAPK3, SLC7A5, TIMM8B, ALDH6A1, BCR, EIF3A, FSTL3, ERH, TMEM126B, DDIT4, EMP1, EGR3, ZNF436, CYB5R3, TBC1D20, JUNB, LAMTOR3, SPON1, TIPARP, DDX19B, APOD, HDDC3, MCTP1, ADAMTS2, EMILIN2, NFKBIA, MYLIP, TIFA, PARP14, TTC31, CTH, IRF4, MRPS34, RBBP6, MAPK1, CISD1, ADIPOR1, ATG101, INIP, HERC4, RMP64, GGPS1, CLIC4, IER5L, IL1R1, SUGP2, SRSF10, ZNF691, HSP90AA1, NDUFV2, UBE3A, ABTB2, FANCG, MAP3K14, FOS, SLC41A1, AURKAIP1, CEBPD, ARIH2, VAMP8, RSPRY1, CCDC6, RAF1, OST4, TMEM51, CHAC1, AKAP13, ZFP36L1, DNAJA1, IL6, DNAJC11, GALP, SPRY4, COX17, OSMR, FRK, TOR3A, HS3ST1, TFPI2, EIF4G1, NDEL1, SLC7A1, ATF4, RNF19B, CHIC2, ADM, VMA22, UBQLN1, HAPSTR1, E4F1, PHF5A, DDIT3, CXCL5, BBIP1, KNOP1, STX6, MYC, FKBP5, CNPY2, SOD1, GADD45GIP1, CEBPB, TOMM5, NECTIN1, IPO5, MALT1, MAPRE2, TMEM185A, SPSB1, VPS13D, PSMD11, UQCC1, PLEK, UBAP1, PALB2, CARD6, ZCCHC8, RNASE6, MBD4, ZFP36, THOC6, SIK1, SDC4, ORMDL2, CENPB, RBM3, PLSCR1, LDLR, COA6, NUDT4, CERS5, CMTR2, EPM2AIP1, NDFIP2, RTF1, TMEM43, MED7, SPOUT1, NRM, NFKBIZ, BAG3, MAFG, IL1A, RAD9A, IRF1, CLPTM1, SAT2, TOPORS, LIMA1, PPIAL4A, MT-ND1, RNF103, KLHL9, ZBTB10, GNL1, CTSB, DDR1, PYGL, RP9, PURA, ELOVL4, MCM2, HTR2A, PNRC1, ABLIM1, YEATS2, EIF1, ADORA3, GCH1, DESI2, EFHD2, NFKB2, TP53I3, BRD4, CYB5A, TNRC6A, TSPAN14, TMEM131L, SNAI1, MTIF3, ZFP36L2, DUSP1, WDR45B, CISH, COA3, RAB11FIP3, CD68, MPV17, LRRC47, CD14, ATP2A2, SAV1, CSF1, FAM13A, TOB1, CCDC28B, BORCS6, MCL1, TNC, IL4R, THBS1, MAPKAPK2, MRPL43, CENATAC, MAFB, SWSAP1, HR, H4C7, PDXDC1, CDKN2AIP, CCNL2, RNF149, CUTA, FOLR1, IER2, PPP1R3B, PRRC2B, SERTAD1, MXRA7, FXR2, BAX, MRPL18, LSM7, KIAA0232, MMAA, TMEM39A, TEF, HNRNPUL2, SLC75A1, PLK3, MGST1, TADA2A, HBA1, HDHD2, SAP30L, EIF5, VGLL4, FOXO1, PDE4DIP, SPRY1, VHL, ARID5A, LSG1, HNRNPF, ZNF263, LSM10, MRPL48, CTTNBP2NL, TRAPPC4, PAIP2B, GRAMD1A

Column: 41598_2018_20210_MOESM5_ESM.xlsx-Gene_Alterations-Unnamed_4
Caption: S5
Genes (589): LFNG, FNDC5, NAT10, C2orf68, PCTP, AKR1E2, SOX9, C5orf15, MARCHF3, NLE1, CLEC4E, ZNF470, RMND1, BIK, TCF20, NGDN, ZNF768, PXDC1, TAC1, RIOK1, SLC2A4, ZKSCAN1, ITCH, SERPINE1, RASL11B, TCOF1, MBLAC1, C3orf52, TUBD1, MZB1, RUBCN, ORC4, NAMPT, PRNP, TAMALIN, NPPC, ATP1A1, MCUB, NFKBIE, CA2, ELL, IDI1, BMP2K, NUP88, LMO2, IL1R2, RAB5A, IL10, NUFIP2, SAMSN1, SACK1D, CLDND1, MARCKSL1, RPS4X, TAOK2, ELF5, PLEKHF1, MAP3K13, PPP1R2, MXD1, BEX3, RNF19A, PRND, CHD1, ELF2, SETDB1, PELI1, IGF2R, ATXN3, GTPBP4, SP110, TRIM6-TRIM34, CD38, PLAUR, SLC7A13, PODNL1, FZD2, ANGPTL4, PEX10, RASSF5, PSTPIP1, IRAK2, GLUL, CD53, ORM1, TAF1D, BAZ1A, ESRP2, EBI3, GOLPH3, RPS27A, DNAJB6, TSEN2, SBNO1, ARNT2, RGS2, KLF9, KIF15, OBI1, POMC, MBP, TNPO3, MSTN, ERVW-1, BGLAP, NOP58, SRCAP, NOG, UBE2E1, DEPP1, ELAC1, PACS1, DUSP14, LCP1, NOS2, INSIG1, USP15, PATZ1, PUDP, LCAT, PDLIM3, SPRY3, ZNF90, TARS1, ACBD4, SNAPC4, ZFP1, FYCO1, PLAU, UBE2A, NABP1, ASAP3, TCEAL1, ZNF208, ESR1, CCDC34, PPIF, RALBP1, TMEM161B, EDC4, ACSL5, ZNF613, TSC1, NCF4, SLC11A2, CSF3, SLC37A3, FLRT3, FAS, METRNL, EZH1, CCDC8, TMEM86B, RNMT, COTL1, NOSTRIN, PSMG3, MIER3, SLC10A3, PLCL2, SOD2, TUBA4A, TMEM64, ERBB3, UBXN7, IPMK, NDNF, TMEM70, SENP8, NCF1, CXCL2, RAB40C, FRY, PI3, STAB1, ZNF576, GRPEL1, ABI1, ARL5B, PIK3IP1, MGST2, MYD88, TLCD2, IFRD1, ATXN7, LRRC25, DICER1, MTX3, HYCC1, KCNQ1, TCF19, DNAJB9, ZNF133, MARCHF6, TOMM40L, PANK1, ABL1, MRPL51, VWA5A, PLAC8, PCK2, BMP2, SPHK1, HMGA1, SLTM, CS, RANBP9, CHSY1, PRKRIP1, CD247, RAD50, PDCD1, DAB2, NCOR2, SCO2, RFLNA, EGFR, TLE4, SLPI, CAVIN2, BTAF1, KIF2A, QSOX1, KCTD1, ZNF281, TSPYL4, ST6GALNAC2, EEF2K, FGFR2, APOA1, DCAF11, PDE4D, SCD, CSRNP2, TRMT1L, CSF2, FRS2, ARF4, TRIM5, HHEX, TXNRD1, PRAP1, SMAP1, NRROS, ZBTB1, GPD1, CCNB2, OVGP1, TMEM119, JRKL, H1-0, SLC1A4, IRX2, KATNBL1, COG8, DPT, SAP30, SERPINC1, TERT, ZNF3, PNP, PARP9, PRMT2IP, ZNF706, HYAL2, USPL1, CHAF1A, CNOT2, RBM26, ABCG4, BOLA1, KIAA1958, ATF6, EID3, BAIAP2L1, SARAF, MAP3K6, GTPBP3, NRIP1, TPSAB1, HINFP, CTCF, CDO1, OSBPL7, STAT2, VEGFA, UGGT1, TMEM62, KLHL28, MTO1, NLRP1, MFSD2A, PTCD1, PSAT1, NFATC2, CDK8, ZNF581, LTO1, FZD5, GCLM, ZNF45, SAC3D1, PAFAH1B1, ABCF3, PRDM1, RABGEF1, CDC5L, ARHGEF18, CCL5, WDR37, PRRX1, LRRC42, TRMT13, ERI1, TMEM86A, DUSP4, NIPAL4, ADGRV1, SCAF11, TARBP1, MUS81, CYP1B1, NDUFS1, C3, STK38L, FGF18, TAF5, TELO2, ABT1, INTS8, RANBP2, ERO1A, CCDC125, ING3, ZNF341, UPP1, SLC39A14, MKNK2, RIOK3, IFNGR1, DORIP1, TNFRSF18, CHD2, TOX4, MAPK6, UVRAG, WDR33, CPEB2, RREB1, PFAS, EFNA4, TIMM10B, GEM, RGCC, CEP78, RBM18, SLC35D1, UGDH, HAUS5, SNRNP35, GUCY1B1, YTHDF2, ZDHHC23, CAB39L, CCDC32, TMEM177, PAQR6, CCDC190, NDRG1, C8orf58, LURAP1L, GALNT1, MTG2, PTPN2, SGK1, GATA6, SMAD7, SDHAF1, HOXA4, EML1, DGCR8, USP19, PLAT, TROAP, FMNL3, INTS6, KYNU, BCL6, ZBED5, SH3BP4, SLAMF7, GALNT5, PIK3AP1, UBAP2, MTRFR, SLC6A4, NDC80, FBXL12, CXCL10, NUBP2, YARS1, B4GALT5, FRAT2, DNAJB5, SPAG1, FCGR1A, TLR4, MAGEA1, RFXAP, TRAF3, PNKD, UCN, STK40, ATXN7L3, AFAP1L1, AKAP8, RAB27A, NARF, PDP1, TXLNG, HMOX1, SKP2, DDX3X, HNRNPA2B1, CIRSR, IL1RN, MTMR14, SERINC3, IFNAR2, NTAQ1, SLC16A5, GIGYF2, FLNB, CDC42, MTERF2, NRARP, CNOT8, GATA3, DDX56, ANGPT2, AKIRIN1, MAP3K2, PICK1, MEN1, EAF1, CYCS, MXI1, TEAD4, CRISPLD2, SMARCA1, DIS3L, SKIL, TPP2, IRGQ, CIAO3, PDXK, BET1L, TARS2, PTPN18, JAKMIP1, VANGL1, NME1, ITPRID2, SAA1, TRIM68, METTL14, MAOA, EIF4A2, FBXO22, PSPH, METTL6, CLDN1, TNNI1, ARID5B, NFX1, PAN2, GBP2, SBK1, LPCAT3, MYO7A, POLB, ACKR3, TP53INP2, GJA4, ST3GAL1, NSMCE3, SHISA2, ATP5IF1, TCAIM, NR2F6, CD200, KIF26A, COQ6, UMPS, PRUNE1, FAM50A, ANKZF1, SLC16A6, SLC7A3, PRPF40B, STX11, CD164, FAM219B, SOX18, RDH14, PHC2, GPRC5B, NFKB1, ART4, ADAM33, RETREG3, POMT2, ZNF518A, WDR43, SMIM3, HOMER1, SNX25, GFAP, DEF8, PYCR2, NIPAL1, CDC6, MAPK8, SUCO, ODC1, TESK1, HLA-DRB1, RELL1, PKDCC, LRRC8C, GNPNAT1, FGF2, INHBA, ZNF142, SIRT7, CALY, APEX2, AMD1, CD46, CLEC6A, IL33R, AGO2, DDX5, ZBTB14, PPP1CB, ZNF605, CCDC117, SMYD2, CYP51A1, SLC2A1, PTBP3, TNFRSF10B, TSC22D3, STAT3, ERAP1, L3MBTL1, ZSCAN29, POR, MLYCD, CDCA7, MORC3, ASNS, RPAP1, OGT, TNFAIP6, PHF11, MMP12, ZNF714, BATF3, EIF3J, IL18, GFPT1, JOSD1, MCTS1, SDR39U1, RCSD1, DENND4A, TMEM42, STAMBPL1, FEN1, S100A9, SRSF7, PDK4, NAB2, CD74, SESN2, DONSON, CD86, OMA1

Column: 41598_2018_20210_MOESM5_ESM.xlsx-Gene_Alterations-Unnamed_7
Caption: S5
Genes (454): NMT1, HSD17B12, AHNAK, TIE1, RNPEP, CNOT12, TBC1D17, DNAJB12, RPL13A, UPF3B, INO80C, HMGB1, SMAD6, CD3G, ALG1, ZGPAT, KAT6A, QSOX2, ADCK5, RPS29, RPL15, WDR38, SUMO1, MMD, NUP210, WRN, HSPA1A, CHPF, ZC3HAV1, UBL5, PMEPA1, DCAF8, SAMHD1, PSMA6, EEF1A1, ADAMTS17, ZC3H11A, CNP, LTBP2, TXNDC17, DGKH, EDRF1, RPL36AL, RPS15A, EGLN3, CDH13, RALY, U2AF2, JAGN1, ERCC2, SURF6, CCNT1, PSMB3, NLRX1, OSBP2, TMEM248, TGFB2, LYRM7, GALNT7, DIAPH1, PFDN1, CPLANE2, EIF1AD, PRKCSH, CITED2, SLC6A9, ACTN1, PSMB1, UXT, MBD1, EMC2, SH3PXD2B, CD99, PARK7, ATP7B, RXRB, OSTM1, IGFBP3, KDELR2, ARHGAP35, SNRPG, CAVIN1, PPIL1, PHYH, INPPL1, DYNC1H1, DOHH, DEXI, CLCN6, NNT, TGFBR1, DHX9, NR3C2, LPP, PDGFRB, ST6GALNAC6, FBH1, PSME1, FBXO32, NAXE, NFAT5, QTRT1, RPL11, PICALM, AKT2, FBXO31, RCC2, ECH1, MSN, SUN2, EFHD1, GSTP1, FAM43A, TMEM127, PTGS2, PFDN2, SMPX, AP3B1, SEC16A, BAZ2A, PPP6C, TM4SF1, LGALS1, ALOX5AP, HAUS7, ZNF106, RPS26, PCLAF, PPARGC1A, ZC3H10, PTCD3, YIPF2, JUN, SOX4, UBA6, TMEM126A, TMEM158, IDH3A, ARHGEF40, CAV1, MRPS6, SNRNP70, CCDC124, MYL6, INTS3, PDIA3, POLE4, CTSZ, THBS2, IP6K1, SYMPK, CARM1, PLP2, PRPF19, SPOP, POLR2H, SEC24D, DCTN6, SLC27A2, CUL7, MAPK12, MOB3A, HNRNPUL1, ZEB1, ZMAT2, HLA-DMA, CD248, DPP7, PPIA, FCER1G, NUDCD3, NEURL4, ABHD11, ZNF99, ATE1, PAG1, MTMR7, TOMM7, RERE, LMF2, APLP2, PALM2AKAP2, ELOB, BTBD7, ENPP2, UBA5, ALDH16A1, AP4M1, PPA1, FKBP9, DNAJC14, MBOAT7, COMMD6, ATP6AP1, COX7A1, SACM1L, DENR, ARHGEF2, EPAS1, FUS, POLR2I, GPC1, PIP4K2A, AP2B1, CHMP4C, ZNF444, GPM6B, PREP, SNX9, SSRP1, TXNDC12, SLC35B1, RRS1, MT3, CPSF6, ANAPC2, HDGF, HMGN3, KLF13, MRPS11, AP2A2, MPZL3, CUL4A, DNAJC19, WASF2, ATP5MC1, ARL6IP1, HOMER3, TSC2, SCAND1, LONP2, GOSR1, ANKRD54, ELN, USP5, RPL37, MTMR6, PLEC, NDRG2, ORMDL3, POLR1D, ATL2, ARHGEF7, MMP14, PPP6R1, TXNL4A, UCHL3, XPC, MAN2B1, NSRP1, SMO, DDX42, UQCR10, MTCH1, MIER1, EIF4EBP1, GGA1, AGK, SDCBP, ACSF2, TRIM37, GABARAP, HPRT1, ADNP2, MICOS13, ZFHX3, CSNK2A2, BCL2, LSM14A, HAUS2, KHNYN, NCOR1, APP, TGFB3, SF3B6, SPCS1, ANAPC16, RPL35A, PRPF6, RPLP2, PSENEN, LLPH, PTPA, LHFPL2, RASSF1, STX18, ATOX1, DCAF5, ZCCHC3, CCNDBP1, TCEAL8, ANXA6, DNAJC15, KLHL24, PCM1, SHISAL2B, PLP1, SLC9D1, NR2C2, NOL12, ADD1, MED31, ATP6V1E1, PUS1, LARP4B, TPD52, HDAC7, THY1, PBXIP1, DYNLT3, PTPN11, ANXA3, MARK2, RGS3, ATAD2B, ARHGEF1, JMJD6, TMC6, LAMA5, ZNF875, OAZ2, TBCD, MAP1B, ATP2A3, NR4A1, MCM7, PSMB7, SREBF2, VASN, MGLL, EHMT2, STAR, MIOS, SENP3, GOLGA7, SF3B1, NDUFAB1, ACTR2, STMN2, HMCES, CAP1, GNB1, TMCO6, ELP2, CYTH1, ATP5F1E, PPP1R10, NFIC, ZMYND11, NFE2L1, NDST1, CALCA, UBE2G2, ANK3, TOMM40, CFDP1, CHCHD5, ZNF75D, SRP14, FAM162A, RARS1, NTN4, ATP2B4, MTCH2, ZNF532, CREG1, MPZL2, POLDIP3, RBM42, GGTA1, SBDS, LY6G6C, ATRN, RPS7, STARD3, COX6B1, SLC20A1, DCXR, C19orf53, KDM4A, JAK1, AP1M1, MTHFR, STK25, RPL32, BCL9L, HOMEZ, NTAN1, ARLN, NUP205, PPP2R3B, GPX1, KCTD15, TRIM50, MLLT1, MRC2, VPS26B, EFS, SDHC, LIG1, LGALS3BP, CHCHD10, SERPINH1, CETN2, HMMR, ECE2, RNF115, PLB1, NAA50, B4GALT1, STK16, FADS2, BBLN, RTN3, MORC2, UQCRB, PNPLA8, TRPM7, SSR3, GRN, RAD23A, RPS10, TRANK1, BTF3, PCGF5, ADH5, WDR46, GANAB, DBN1, GK, CDK5RAP3, UNC50, WDR91, IPO7, SPECC1L, COX5B, LOX, SP2, SLC40A1, COPS9, PEG10, DALRD3, THBD, WRNIP1, NAA10, SPSB3, RSU1, COX11, BANF2, RNASET2, LMAN2L, STAT6, MITF, TIMP3

Column: 41598_2018_20210_MOESM13_ESM.xlsx-NBN_and_AN_Common-Unnamed_0
Caption: S13
Genes (18): NFKBIA, RIPK2, SELP, DDIT3, KLF4, IKBKB, FOXO1, SOCS3, IL1R1, NAMPT, TNF, EGR1, VEGFA, PTGS2, CEBPB, ICAM1, IL6, MAPK14

Column: 41598_2018_20210_MOESM13_ESM.xlsx-NBN_and_AN_Common-Unnamed_10; 41598_2018_20210_MOESM3_ESM.xlsx-Upstream_Regulators-Unnamed_14
Caption: S13
Genes (79): PLAUR, C3, SELP, TAC1, MYC, IL1RN, ELF4, KLF4, RIPK2, HIF1A, NAMPT, TNFRSF1A, PLAU, TGFB3, TNF, DDIT3, VEGFA, SAMSN1, SOCS3, ATF6, ATF4, FGF2, NFKBIA, TIPE2, MYD88, CSF2, ICAM1, MAPK14, IL6, DICER1, IL1A, IL1B, EGR1, IFNGR1, IL1R1, ZFP36, POMC, SMAD7, TLR4, IL18, FOXO1, NFATC2, PTGS2, CD38, IRF8, CD40, BCL6, ABL1, NFKB1, MAPK8, CXCR4, CSF3, IRF1, CSF1, CD14, MAP2K3, CEBPB, S100A9, EZH2, NPY, CREB1, FOSL2, EBI3, HR, CXCL8, CEBPA, INSIG1, NFE2L2, C5AR1, TLR2, NAB2, CREM, IKBKB, SOD1, ANGPT2, EPAS1, IRAK2, IL6R, BMP2

Column: 41598_2018_20210_MOESM13_ESM.xlsx-NBN_and_AN_Common-Unnamed_17
Caption: S13
Genes (8): NFIL3, EGFR, CCN1, RCAN1, DUSP1, JUN, CALCA, LY6E

Column: 41598_2018_20210_MOESM7_ESM.xlsx-Upstream_Regulators-Unnamed_0
Caption: S7
Genes (30): MAPKAPK2, CD40, MAP3K14, TLR2, NFKBIA, MAPK1, HIF1A, IL1A, RELB, KLF4, CD14, IRF1, SELP, ZFP36, KLF2, RAF1, IKBKB, IL1B, PTGS2, CCN1, IL6, CSF1, FOXO1, ATF4, CREB1, IRF8, TNFRSF1A, DUSP1, EGR1, TNF

Column: 41598_2018_20210_MOESM7_ESM.xlsx-Upstream_Regulators-Unnamed_10
Caption: S7
Genes (65): ADORA3, ARNT2, EBI3, CXCL8, BAX, NRIP1, S100A9, NFKB1, MAP2K3, ANGPT2, VEGFA, EGFR, SOD1, HR, NAMPT, CDC42, FOS, CSF2, NFE2L2, ABL1, CSF3, CREM, MSTN, TARDBP, IL18, CCL5, PLAUR, CD38, MYD88, IL1RN, FGF2, ITCH, MAPK8, BMP2, TIPE2, MMP12, DDIT3, CEBPB, CEBPA, TLR4, NAB2, NFATC2, SCD, NCF1, MAPK14, ATF6, CXCL2, STAT3, PTEN, POR, DICER1, IFNGR1, POMC, CXCL10, SMAD7, NOS2, PELI1, SAMSN1, BCL6, RIPK2, ICAM1, TAC1, INSIG1, MYC, C3

Column: 41598_2018_20210_MOESM7_ESM.xlsx-Upstream_Regulators-Unnamed_17
Caption: S7
Genes (25): CCL2, NCOR1, EPAS1, APP, PTX3, FOSL2, JAK1, ENPP2, CTSB, ETS2, TGFB3, CARM1, TXNIP, IL1R1, STAT6, IRF4, NFIL3, PPARGC1A, TGFB2, HMGB1, DUSP5, JUN, VHL, CAV1, SOCS3

Column: 41598_2018_20210_MOESM8_ESM.xlsx-FN_vs_Newborn-Unnamed_0
Caption: S8
Genes (460): CDKN2AIP, ZFYVE26, HK2, PFKFB3, TGFB3, HERPUD1, EPM2AIP1, STX6, MAPK1IP1L, ZFYVE16, TMEM51, CHRND, ERRFI1, WWP2, NUP98, CXCL5, SLC25A33, MAPK14, HSPA4, SLC2A3, CEBPB, UBC, MAPRE2, RTF1, SMARCAD1, DUSP5, ULK1, NFKB2, ARID5A, FOXC1, SLC3A2, MT-ND1, IL1A, SLCO4A1, EPHA1, TXNIP, PSPC1, SBNO2, EGR1, MMAA, CEBPA, DSE, VPS18, SAV1, FAM222B, SOCS2, RIOX2, CITED2, CRTC1, UQCC3, TNFRSF11B, MAP2K3, LMAN2L, APPBP2, EIF3A, EMP1, ARRDC3, KDM4A, NAB1, NLRX1, PABPN1, PELO, RIPK2, PSMD12, HOMEZ, LDLR, SURF6, RSPRY1, NDST2, SNAI1, PCF11, FOXO1, B4GALT1, ZNF691, PALD1, HBP1, RGS1, TMEM260, CCL4L1, ZNF875, APOBEC3G, MAFG, BRD2, BMPR2, TMBIM1, CEBPG, SMAD6, ADAMTS4, E4F1, TUBB3, PALB2, ATG101, MT1A, LSG1, CXCL8, NKTR, STK38, PDE4B, IER2, PLAGL1, RBM3, ETF1, USP12, HSP90AA1, TNFAIP2, GADD45A, PPA1, ELOVL4, SGMS2, EFNB1, TIPE2, HS3ST1, NMT1, HIF1A, TRAPPC1, IL1B, IL6, SELP, RCAN1, MRPL48, ASXL1, ATP2A2, PUS3, TFPI2, ZNF512, QTRT1, ACTR5, HDDC3, BIRC2, ARL4C, KAT5, TLR2, KLHL9, AURKAIP1, RDH10, VMP1, ZFAND5, NFE2L2, SERTAD3, CDV3, CISH, CH25H, SERTAD1, LRRC47, ZBTB10, CASP3, BAMBI, ORC3, USE1, TMEM158, PLEKHO2, IER5, PPP1CC, STK16, EPHA2, SNRPA, USP36, TOR3A, EIF1, IL1R1, RP9, FSTL3, BCR, TEF, TNRC6A, PRPF19, HYLS1, IL6ST, SLC39A6, HSPA8, DDX28, EPAS1, ZNF445, RMP64, RNF19B, TRIB1, NDEL1, HSPH1, SOCS3, HK1, DNMT3A, SPOUT1, CSF1, ERCC2, JUNB, COMMD3, CARD6, VASN, ORMDL2, SIK2, KNOP1, UBE2S, GALP, SLC37A1, ZCCHC8, TADA2A, NUDCD2, MOB3A, SIRT1, IL4R, MRPS23, CEBPD, SIK1, PLSCR1, ZNF347, CCL2, CD83, ALG9, NDFIP2, CENATAC, AKAP13, ELL2, ISG20L2, UPF3B, RNF103, HSPA13, SLC41A1, CTH, PHLDA1, NEURL4, SOD1, MCL1, TNFRSF1A, HMGCR, DDIT3, SLC38A2, SEC61A2, OSMR, IRF1, BORCS6, MRPL43, MT2A, HAPSTR1, PLK3, MIOS, CHD6, PURA, CREB1, FGFR1, PHF5A, ZNF263, AKIRIN2, ZNF436, DDX21, ZFP36L1, IPO5, TAF7, ZC3HC1, DNAJB1, TUBB4B, ACSL3, NFKBIZ, ADM, FAM13A, SMIM12, SAT1, SUGP2, SKI, MRPS34, TTC31, DDX54, IRF9, ZFP36, ETS2, KIAA0232, KCTD10, TST, UBE2J1, MYC, IPO8, SS18L2, EXOSC3, PTGS2, UGCG, TIFA, GANAB, SPSB1, MAFB, TOMM5, ARG2, TBC1D20, CNPY2, RNF115, TNFRSF6B, COA6, PDE4DIP, NUCKS1, HMOX2, GADD45B, CPTP, GEMIN7, FANCG, GRHL1, ATF3, THBD, ATF4, NCOA4, PRDM4, PSMD11, AEBP2, CD68, IKBKB, IRF4, WDR6, CD44, PTPN1, HERC4, IER5L, ZFP36L2, EGR3, TOPORS, CMTM6, BHLHE40, IRF8, RELB, RBBP6, ZNF496, EIF2B3, MTHFD1, CHAC1, NFIL3, GRAMD1A, SAP30L, FBXO33, EIF4G1, ETNK1, DYNC2LI1, JMJD1C, KLF4, HR, ADCK5, ZGPAT, DAPK3, INIP, ABLIM1, NFYC, ZNF444, NFKBIA, TNFRSF12A, SLC20A1, PLEK, TSLIG2, SWSAP1, AFF4, WDR45B, NEDD9, MRPL44, CXCL16, RNF113A, BTG2, HAUS2, TOB1, CTTNBP2NL, MCM2, MPV17, LPIN2, TAP2, SLC3A1, COL1A2, UBE2Q2, ERG, KBTBD4, TSPAN14, IER3, CDC25B, MCTP1, FBXO32, PTP4A1, CCNL2, ICAM1, ATE1, SDC4, ZC3H10, TNF, IRF2BP2, HDHD2, TMEM216, ETV3, SEC14L1, NR4A2, DESI2, MBD4, PTX3, DDR1, EMILIN2, TEP1, FITM2, UBQLN1, HBA1, NDUFV2, PRKD2, FAM43A, CCRL2, MED7, ATRN, TGIF1, ARL4D, MLH3, COA3, SLC7A5, CHCHD1, CREM, NUP43, CD14, LITAF, PTPA, MLLT11, TSC22D4, JUND, FAHD1, DDIT4, TMEM126B, BTBD1, TBC1D15, TUSC2, SRPK1, SPRY2, CERS5, CSNK1D, AZIN1, BIRC3, HTR2A, FAM3B, LIMA1, EIF5, UBL3, ABTB2, LMNA, BAG3, PYGO2, PHYKPL, BAX, PAFAH1B3, LSM10, SPRY4, NR4A1, CDAN1, CLIC4, SQSTM1, TIPARP, SEPTIN9, CD40, PEX19, SLC7A1, PPP1R3B, RPS20, DDX42, C12orf76, GCH1, TSC22D2, TGFB2, SEH1L, RAD17, FOSL2, F5, KLF10, HOXA7, HNRNPF, GJA1, RASA3

Column: 41598_2018_20210_MOESM8_ESM.xlsx-FN_vs_Newborn-Unnamed_4
Caption: S8
Genes (620): SNRPG, MTHFR, NTN4, TRIM50, SNRNP70, ZC3HAV1, OST4, SNRNP25, ST6GALNAC6, CNOT12, MTCH1, NCOR1, ACSF2, SSRP1, PRRC2B, HSF1, CD3G, ZYG11B, CHCHD10, RHOB, ADAMTS2, HDAC7, LONP2, TRPM7, THY1, SPECC1L, TOB2, RPRD1A, TP53I3, RBX1, SDCBP, MGST3, UBL5, HAUS7, DDX19B, EZR, ZCCHC3, GGTA1, TBCD, JAK1, NTAN1, RBM14, DENR, TMEM126A, FBXO31, ATP6V1E1, LUC7L3, USP5, EFHD2, EGLN3, RPL15, WASF2, HMGN3, SMIM11, PSME1, PODN, POLR2G, CNP, MIEN1, VPS13D, PARK7, TOM1, IFI35, FUS, COX6B1, MAN2B1, PICALM, CLPTM1, KLHL24, LPP, SHISAL2B, POLDIP3, GPM6B, ARIH2, ATP6AP1, LAMA5, NECTIN2, RPS15A, MTIF3, C19orf53, EFS, TRAPPC4, ELP2, APLP2, LMF2, VHL, DYNLT3, TMEM39A, FXR2, ARHGEF7, TMEM127, UROD, DPP7, H4C7, SF3B1, SREBF2, COPS9, MMD, SRP14, CRELD2, THOC6, ELOB, BANF2, ZNF99, QSOX2, AGK, ENG, COL7A1, CD248, GGPS1, APP, ARPC4, HNRNPUL2, MMP2, NBR1, TIE1, LTBP2, ACSS2, GALNT7, ARHGEF2, PALLD, ATAD2B, VGLL4, NECTIN1, SUMO1, GK, KLF2, DNAJC15, UQCR10, INTS3, NDST1, FRK, PNRC1, CREG1, PKP4, ANK3, CDK5RAP3, UBE2G2, NOL12, CDH13, ANXA6, HMGB1, MGST1, TRANK1, PPP6R1, RNF149, RAB11FIP3, PCGF5, BCL7B, CHCHD5, RNASE6, MBD1, U2AF2, ZFHX3, IP6K1, ABHD11, TIMP3, CRKL, SAMD4A, MTMR6, GSTP1, ARHGAP35, MLLT1, PALM2AKAP2, KAT6A, LRRC1, RALY, NAA10, BBIP1, TGFBR1, BCL9L, PIM2, PBXIP1, CPLANE2, SAT2, GNAT2, CCNDBP1, SLC6A9, COL3A1, CHMP4C, ZEB1, PPIA, IGFBP3, INPPL1, GOLGA7, CCDC124, CSNK2A2, LGALS3BP, THBS2, AP4M1, ALOX5AP, CENPB, CDKN2D, ANAPC16, MARK2, CIRBP, HNRNPA0, RGS3, TXNL4A, CAVIN1, MPZL2, RPS26, NNT, CALML4, NFAT5, OSTM1, TTC9C, TRAPPC5, WDR38, OSBP2, BRD4, CUTA, NUP205, NXF1, EFHD1, VMA22, CETN2, JMJD6, MRPL34, STMN2, JAGN1, ATL2, RXRB, ANKRD54, SLC40A1, PPP1R15A, HDGF, RPS29, CCDC6, ADH5, MRPL18, TCEAL8, PRRC2A, SH3PXD2B, NAA50, DNAJC19, TARDBP, YWHAZ, CNOT9, UQCRB, ELN, RPS7, ADD1, VWA1, DHX40, KLF13, PAG1, SF1, PPIAL4A, VPS26B, MCM7, ENPP2, NR3C2, RARS1, APH1B, MITF, MYLIP, PSMB1, EDRF1, MIER1, NDUFAB1, DOHH, MAP1B, PTPMT1, GNL1, SACM1L, DUSP1, PLEC, TXNDC12, DCTN6, UCHL3, THAP4, EID1, MMP14, COMMD6, CARM1, AHNAK, RNASET2, ZMYND11, SUN2, PCLAF, LHFPL2, DDX6, CLCN6, LIG1, SMPX, RERE, S100P, KDELR2, FOS, GGA1, ATP2A3, MRPS6, WDR91, UNC50, DCAF5, EIF1AD, UBA6, MXRA7, SCP2, LGALS1, ARHGEF1, LAMTOR3, SPCS1, ZC3H11A, EIF4EBP1, MAPK1, UXT, FAM162A, MTMR7, RPS10, ZMAT2, RSU1, ATOX1, EMC2, NDRG2, PAIP2B, ARHGEF40, SMO, SF3B4, CFDP1, ANAPC2, RPL37, CD99, DNAJB12, PRKCSH, RTN3, CUL4A, GOSR1, MED31, PPIL1, INO80C, SSBP4, FHL3, CYTH1, RAF1, RAD9A, NFE2L1, STARD3, TMEM43, EHMT2, TACC1, WRNIP1, COX17, DCXR, IFNA1, MICOS13, CTSZ, MORC2, ANAPC13, FBH1, ACTR2, SLC9D1, CERCAM, TOMM40, IDH1, PFDN2, TPD52, TRIM47, MALT1, SKA2, STAR, POLE4, SOX4, TFIP11, COX7A1, PSMB3, ADIPOR1, PRPF6, UBA5, UBAP1, PIP4K2A, DST, DBP, FOLR1, APOD, PDXDC1, TMC6, HPRT1, SRSF10, HNRNPUL1, CCDC28B, PARP14, GNB1, LOXL1, RPL11, RPLP2, ARLN, TSC2, PLP1, PPP1R10, NALCN, XPC, DERL1, BAZ2A, RNPEP, FADS2, ZNF75D, KHNYN, STRN4, DNAJC11, CYB5A, TMEM248, SLC66A2, PTEN, DYNC1H1, RPL35A, CTU2, ZNF532, SCIN, MRPS11, APOM, SEC16A, TXNDC17, SPSB3, ARHGDIB, IPO7, SCAND1, SLC27A2, ATG4B, MGLL, DIAPH1, FKBP5, LOX, UGP2, RRAD, NUP210, JUN, ACTN1, FKBP9, NUDT4, SPOP, MBOAT7, LSM14A, TMEM259, NR2C2, HSPA5, BTBD7, HSPBAP1, RPL36AL, MYL12B, CISD1, PNPLA8, AFAP1L2, NUDCD3, PUS1, MBTPS1, MRC2, ATP5F1E, RPL32, RCC2, TMEM129, YIPF2, PSMA6, STT3B, TMCO6, PTPN11, DBN1, NFIC, NRM, SPON1, SPRY1, SEC24D, POLR1D, CDS2, PTCD3, OAZ2, MAP3K14, MAPK12, AP3B1, MSN, MRPL24, DNAJC14, HSD17B12, HLA-DMA, YEATS2, SNX9, COX11, DGKH, RBM42, CUL7, LYRM7, CYB5R3, HNRNPK, ADORA3, PREP, STAT6, ECH1, PEG10, DNAJB2, TOMM7, CAP1, SLC35B1, ADAMTS17, PLB1, PLP2, HMMR, SEPTIN8, MT3, BCL2, AP1M1, EFEMP2, PSENEN, CAV1, BBLN, IDH3A, LLPH, HMCES, RASSF1, RRS1, VAMP8, MAPKAPK2, DNAJA1, RAD23A, SENP3, POLR2H, CALCA, DCAF8, TRIM8, CCNT1, SSR3, AP2A2, DHX9, HIGD2A, MUC1, ATP7B, HSPA1A, GRM4, GPC1, PHYH, ATP2B4, POLR2I, LARP4B, WDR46, NAXE, TBC1D17, ALDH16A1, BTF3, COX5B, ARL6IP1, COL1A1, HOMER3, AKT2, MYL6, NAPG, ADNP2, TMEM131L, COPA, TMEM185A, PYGL, ECE2, TM4SF1, GABARAP, NSRP1, CMTR2, EEF1A1, PPP6C, CCN1, SAMHD1, SDHC, MPZL3, GRN, ZNF106, RBMX2, PFDN1, NOMO1, SPA17, ERH, CHPF, AP2B1, ATXN2L, CD55, DEXI, PCM1, GADD45GIP1, ATP5MC1, SLC75A1, C4orf46, ANXA3, CHIC2, ALG1, TMEM161A, SERPINH1, THBS1, PMEPA1, GPX1, SBDS, TRIM37, STX18, LY6G6C, PDIA3, UQCC1, GTF3C5, PDGFRB, GM2A, RPL13A, SYMPK, SLC39A7, CTDSP2, BLOC1S1, FCER1G, SF3B6, SP2, KCTD15, ORMDL3, TNC, PPARGC1A, TIMM8B, MTCH2, WRN, STK25, LSM7, PPP2R3B, DALRD3, CPSF6, PSMB7, UBE3A, CTSB, ALDH6A1, SCAMP1

Column: 41598_2018_20210_MOESM8_ESM.xlsx-FN_vs_Newborn-Unnamed_7
Caption: S8
Genes (512): SETDB1, SCO2, ZFP1, SMIM3, ITPRID2, PLAU, RASL11B, PRUNE1, IL6R, ATXN7L3, FBXL12, AKR1E2, CLDN1, GALNT1, GNPNAT1, MORC3, GEM, METTL14, GATA3, RYBP, EZH1, INTS6, ESRP2, VWA5A, ELAC1, ERVW-1, SP110, GUCY1B1, CD38, SLC11A2, BCL2A1, TNFRSF10B, RBM18, AMD1, NPY, SLC1A4, TRIM5, PHF13, NDNF, OSBPL7, SMAD7, TLCD2, RPAP1, RFXAP, CYB561D1, CCDC8, PPIF, MTERF2, INHBA, PRPF40B, MARCHF3, TIPE1, ZNF518A, BATF3, NARF, USP15, NFKB1, TNNI1, USP19, CAVIN2, HES1, PPP1CB, HMGA1, LRRC42, S100A9, ZBTB9, HNRNPA2B1, KIF15, PHC2, TRAF3, FYCO1, GPRC5B, EAF1, IL18, DIS3L, DNAJB9, SH3BP4, MGST2, CD53, FHOD3, SLC35D1, ATXN3, C3orf52, USPL1, SAP30, TARS2, DUSP14, ODC1, ZNF470, COTL1, PPP1R2, C5orf15, UBXN7, NOP58, TPSAB1, CIRSR, BOLA1, GIGYF2, B4GALT5, C8orf58, NSUN3, CHSY1, ULK3, LTO1, FLNB, TSPYL4, TAMALIN, MRGPRF, ZBED5, BET1, RGCC, PGBD1, ELF2, ACKR3, ABI1, STAT2, FIBIN, FEN1, CLEC4E, UCN, SHISA2, FRY, CCDC71, DORIP1, UPP1, C5AR1, RIOK1, MEN1, ZNF142, FAM50A, SERINC3, DENND4A, EML1, TRMT1L, HOMER1, SPHK1, IL1R2, TSEN2, ANGPT2, ZNF714, PRMT2IP, BCL6, SLC7A6OS, RAB40C, CCDC134, JAKMIP1, CHD1, NAB2, MCTS1, GTPBP3, ANKRD1, SLC16A5, TOX4, TUBA4A, BET1L, PKDCC, NIPAL4, HHEX, AMFR, SKIL, AGO2, STK40, RDH14, KIF2A, NDC80, EID3, DGCR8, CLDND1, EFNA4, ANGPTL4, TCF19, POLB, CALY, TMEM86A, MUS81, SNRNP35, ZNF281, TMEM62, PXDC1, MTMR14, IL10, C4A, RREB1, UVRAG, NAMPT, VMA12, TMEM70, PAN2, LRWD1, CHAF1A, ST6GALNAC2, FGF18, SLC39A14, PTBP3, SLTM, ITCH, PRDM1, RNMT, ARID5B, EEF1A2, CNOT2, TXNRD1, TMEM161B, ZNF133, CSF3, ATF6, CCNB2, DNASE1L1, FAS, TIMP1, IPMK, KLF9, ZNF428, GLUL, IFRD1, POMC, CSF2, STXBP2, MAPK6, PDE4D, PRKRIP1, MXI1, SAMSN1, MKNK2, CPEB2, FMNL3, C2orf68, CD86, TLR4, TCOF1, METRNL, CEP78, IRGQ, ZNF90, PUDP, SUCO, RUBCN, ERO1A, ING3, TELO2, TARS1, SACK1D, FBXO22, NDUFS1, WDR43, PFKFB4, RBM26, MLYCD, S100B, TNFAIP6, KIAA1958, RFLNA, ST3GAL1, YTHDF2, TROAP, PTCD1, OBI1, MYO7A, PSMG3, CDC42, PAFAH1B1, LMO2, ARF4, STX11, EIF4A2, ZNF613, MAP3K6, TP53INP2, ELF4, SBNO1, JOSD1, SLPI, FAM219B, KIF26A, LRRC8C, FZD5, CDK8, ASS1, CD164, DUSP6, TAS2R14, MAGEA1, CCDC34, PDP1, DAB2, PACS1, METTL6, MARCHF6, TPP2, CCN2, ZNF605, EZH2, FRAT2, NCOR2, INSIG1, SLC6A4, HYAL2, ZNF581, LCAT, PEX10, RMND1, ERAP1, RASSF5, ARL5B, ZNF768, HINFP, HYCC1, DEF8, PIK3IP1, RPS4X, PANK1, RIOK3, TMEM140, DNAJB6, MTRFR, NABP1, ADGRV1, ZDHHC23, CSRNP2, CD200, STK38L, ATXN7, ADAM33, IFNGR1, CTCF, IL1RN, PNP, EEF2K, ZNF3, SMARCA1, NCAPD2, TERT, VEGFA, NR2F6, NFKBIE, INTS8, MYD88, COQ6, DNAJB4, CCDC190, PICK1, SMYD2, CCDC125, ITGA2, IRAK2, BAZ1A, TNPO3, SLC37A3, IL33R, PDLIM3, SENP8, PTPN18, PTPN2, CD46, CDKN1A, GFPT1, IRX2, NDRG1, POMT2, ATP1A1, NOSTRIN, BTAF1, TSC1, C3, RCSD1, TRMT13, OGT, CIAO3, ACBD4, RALBP1, PLAUR, ACSL5, NAT10, PDXK, STAB1, TCEAL1, SNX25, FGFR2, NFATC2, MFSD2A, JRKL, TIMM10B, KCTD12, RANBP2, TAF1D, TAC1, COG8, FNDC5, ABT1, NME1, TUBD1, RGS2, NSMCE3, FCGR1A, PLEKHF1, WDR37, MTX3, PDK4, ELL, MCUB, SPAG1, MAOA, GGCT, KATNBL1, CYCS, SLAMF7, SOX9, NRARP, SOD2, ZNF208, TARBP1, IDI1, BMP2, L3MBTL1, IFNAR2, HMOX1, MAPK8, SRCAP, DDX56, TOMM40L, ELF5, CCDC117, MTG2, DUSP4, ERI1, UGDH, RNF19A, GJA4, KYNU, NRROS, GCLM, TNFRSF18, DDX3X, LMO7, CLEC1A, DDX5, SNAPC4, NTAQ1, DONSON, CXCR4, RAB27A, OMA1, PARP9, ZNF45, DICER1, LCP2, KLHL28, TLE4, CRISPLD2, EBI3, SRSF7, NLE1, FGF2, ZBTB14, HOXA4, CDO1, SAC3D1, FZD2, PYCR2, TMEM42, PELI1, UBE2A, DGUOK, PRNP, GPD1, LFNG, CXCL2, NRIP1, H1-0, TAOK2, PNKD, RELL1, BAIAP2L1, ARHGEF18, TMEM64, PIK3AP1, CNOT8, MTMR4, MAP3K2, SGK1, NUFIP2, ZNF706, CD247, NUBP2, MBLAC1, SARAF, PLAT, RABGEF1, ZNF341, MXD1, TCAIM, SPINT1, CHKA, NIPAL1, KRT8, SDHAF1, UBE2E1, ANKZF1, MSTN, ABL1, ARHGAP18, CDCA7, PATZ1, EIF3J, UMPS, NFX1, RETREG3, ZNF576, MARCKSL1, GBP2, PODNL1, CCDC32

Column: 41598_2018_20210_MOESM10_ESM.xlsx-FN_and_NBN_Common-Unnamed_0
Caption: S10
Genes (27): FOXO1, TNF, CREB1, TGFB3, IL1B, IRF8, KLF4, CSF1, IL6, FOSL2, EPAS1, IL1R1, IKBKB, SELP, IRF1, NFKBIA, CD40, EGR1, SOCS3, IL1A, CD14, ATF4, PTGS2, TNFRSF1A, ZFP36, HIF1A, TLR2

Column: 41598_2018_20210_MOESM10_ESM.xlsx-FN_and_NBN_Common-Unnamed_10
Caption: S10
Genes (28): NFIL3, APP, JUN, ENPP2, VHL, CAV1, MAP3K14, TGFB2, ETS2, RELB, NCOR1, HMGB1, KLF2, CCL2, TXNIP, CTSB, JAK1, PPARGC1A, PTX3, RAF1, CARM1, IRF4, STAT6, MAPKAPK2, MAPK1, DUSP5, CCN1, DUSP1

Column: 41598_2018_20210_MOESM10_ESM.xlsx-FN_and_NBN_Common-Unnamed_17
Caption: S10
Genes (52): EBI3, TAC1, CXCL8, VEGFA, SMAD7, CSF2, BMP2, RIPK2, ANGPT2, EZH2, S100A9, CSF3, IRAK2, INSIG1, NFE2L2, ABL1, PLAU, SOD1, DDIT3, HR, CD38, MAPK8, IL18, MYC, CXCR4, CEBPB, MAP2K3, POMC, ATF6, NFKB1, BCL6, PLAUR, NAMPT, MAPK14, IFNGR1, IL1RN, TIPE2, DICER1, C5AR1, MYD88, NPY, CREM, NAB2, NFATC2, TLR4, IL6R, FGF2, SAMSN1, CEBPA, ICAM1, ELF4, C3

Column: 41598_2018_20210_MOESM3_ESM.xlsx-Upstream_Regulators-Unnamed_7
Caption: S3
Genes (55): EPAS1, IRF4, CCN1, STAT6, MAPK1, VHL, NFIL3, JAK1, HIF1A, IKBKB, FOSL2, TNF, APP, IL1A, CD40, CD14, CCL2, HMGB1, IL6, CARM1, MAP3K14, DUSP1, NCOR1, PTGS2, CTSB, CREB1, TGFB2, TNFRSF1A, IL1B, SELP, TGFB3, EGR1, ATF4, RAF1, RELB, TXNIP, DUSP5, MAPKAPK2, TLR2, JUN, PTX3, FOXO1, KLF2, IL1R1, ENPP2, SOCS3, IRF1, ZFP36, CAV1, KLF4, IRF8, NFKBIA, ETS2, CSF1, PPARGC1A

Column: 41598_2018_20210_MOESM3_ESM.xlsx-Upstream_Regulators-Unnamed_21
Caption: S3
Genes (26): LY6E, CALCA, TNF, CEBPB, JUN, RCAN1, IKBKB, IL6, VEGFA, EGR1, MAPK14, SELP, IL1R1, NAMPT, KLF4, CCN1, EGFR, RIPK2, SOCS3, FOXO1, DUSP1, ICAM1, DDIT3, NFIL3, PTGS2, NFKBIA
